Gene lists read by software from the paper's tables and supplementary files (Rummagene). Names were converted to human gene symbols, whatever the organism studied; row order is not kept.

Genes (16): BCL2, CDKAL1, GATAD2A, GCK, GCKR, GIPR, HHEX, HNF1B, HNF4A, IGF2BP2, IRS1, KCNJ11, MTNR1B, SLC30A8, TCF7L2, WFS1
Column: tp2015113a.nxml--Gene
Caption: at baseline under the additive, dominant and recessive models after appropriate Bonferroni correction (0.04⩽Punadjusted⩽0.96; **Table 3**)  Association between T2D predisposing SNPs, genotype score and major depressive disorder under the additive, dominant and recessive modelsGCKRIRS1PPARγ2IGF2BP2WFS1CDKAL1GCKSLC30A8CDKN2A/BHHEXTCF7L2KCNQIKCNJ11MTNR1BHNF1BBCL2GATAD2AGIPRHNF4AGene score

Paper: PMC4564566
